Paper: PMC6743779 (part 2 of 3)
Source: Rummagene, which extracts columns of genes from supplementary tables. Genes are given as human symbols even where the study used another organism, and not in the table's order.

Column: pcbi.1007348.s008.xlsx-All_Cluster_Identities-E
Caption: terms. Full lists of the proteins in each cluster are available as part of **S1 Data**  Full lists of the proteins in each cluster.(XLSX)  Click here for additional data file
Genes (1013): ABCC8, ABCE1, ABCF1, ABCF2, ABCF3, ACACA, ACAT2, ACIN1, ACLY, ADA, ADAM12, ADAMTS14, ADAMTSL4, ADCK5, ADH1A, ADH1B, ADH1C, ADH4, ADSL, AGO4, AGR2, AHCY, AHNAK, AHNAK2, AHR, AHSA1, AIMP1, AK1, AKAP10, AKAP11, AKAP12, AKR1B10, AKR1B15, AKR1C1, AKR1C2, AKR1C3, AKR1C4, AKT1, ALDH1A1, ALDH1L1, ALDH3A1, ALDOA, ALG10, ALG10B, ALG2, ALMS1, ALOX12, AMDHD1, ANKEF1, ANKLE2, ANKRD13A, ANKRD24, ANO2, ANXA1, ANXA10, ANXA4, AP1B1, ARHGAP18, ARHGAP39, ARHGDIA, ARHGEF1, ARID3A, ARID5B, ARL6IP1, ASNS, ASPM, ASTN2, ASZ1, ATF6, ATG3, ATG4C, ATP2A1, ATP6AP1, ATP8A2, ATXN2, ATXN2L, AVL9, AXIN2, B2M, BAG3, BBLN, BCAP31, BCAR1, BHMT, BICDL2, BID, BIN1, BMERB1, BNIP3, BRPF1, BSDC1, BTF3, BZW2, C10orf90, C14orf93, C19orf38, C1RL, C1orf198, C1orf74, C22orf39, C3orf18, C9, CACYBP, CALB2, CALML5, CALU, CAMK2G, CAMKK1, CAMKK2, CANX, CAP2, CAPN1, CAPNS1, CAPRIN2, CAPS, CARMIL1, CARS1, CASP4, CASP8, CAST, CC2D1A, CCDC102B, CCDC112, CCDC124, CCDC154, CCDC43, CCDC47, CCDC50, CCDC62, CCN4, CCT2, CCT3, CCT5, CCT7, CD163, CD2AP, CD48, CDAN1, CDC14A, CDC37, CDC42EP1, CDCA7, CDK1, CDV3, CEP162, CEP57L1, CERS1, CES1, CFAP119, CFAP157, CFAP418, CFAP77, CFAP92, CFL2, CFLAR, CHAC2, CHMP2A, CHMP5, CHRND, CIT, CKAP2, CKAP2L, CKAP5, CKB, CLCC1, CLCN6, CLGN, CLK3, CLNS1A, CLTB, CMAS, CNN2, CNN3, CNOT3, COL1A1, COL28A1, COPA, COPS3, COQ10B, CORO1B, CPEB2, CPPED1, CRABP2, CREB3L1, CRELD1, CRLF3, CRYAA, CRYAB, CRYGS, CRYZ, CSDE1, CSGALNACT2, CSK, CTPS1, CTTN, CTTNBP2NL, CYB5B, CYB5R3, CYTH3, CYTIP, CYTL1, DARS1, DBN1, DBNL, DCDC2, DCHS1, DCTPP1, DCX, DDAH1, DDIAS, DDX24, DDX3X, DDX3Y, DECR1, DENND10, DES, DFFA, DHX36, DIAPH1, DIRAS3, DLGAP5, DMKN, DNAAF1, DNAAF4, DNAH7, DNAJA1, DNAJA4, DNAJC1, DNAJC2, DNAJC6, DPP3, DPP8, DPY19L3, DPYSL2, DQX1, DRAP1, DRC4, DRC8, DUSP9, DYNC1I2, DYNC1LI1, EDF1, EEF1A1, EEF1A2, EEF1AKMT1, EEF1B2, EEF2, EFHC1, EFNB1, EGLN1, EGLN3, EHBP1, EHBP1L1, EI24, EIF2AK2, EIF2S2, EIF3C, EIF3CL, EIF3D, EIF3E, EIF3G, EIF3H, EIF3J, EIF4A1, EIF4A2, EIF4B, EIF4G1, EIF4G2, EIF4H, EIF5A, EIF5B, ELOF1, ELOVL5, EME1, ENO1, ENO2, ENO3, ENTPD3, EPB41, EPHB1, EPN1, EPPK1, EPRS1, ETV6, EVPL, EXOC7, EXOSC4, EYA2, FAAH, FABP1, FABP5, FADD, FAM13A, FAM221A, FARSA, FASN, FBXO3, FGD1, FIGN, FKBP14, FKBP3, FKBP4, FLAD1, FLII, FLNA, FLNC, FMNL2, FNDC3A, FSCN1, FTCD, FUT9, FXR1, FXYD5, FZD4, FZD8, G3BP1, G3BP2, G6PD, GABRA5, GADL1, GALE, GALK1, GANAB, GAP43, GAPDH, GAPVD1, GART, GBP5, GCLM, GCN1, GDAP2, GIGYF2, GLO1, GLP2R, GLRX, GLYCTK, GNA12, GNA13, GNMT, GOLGA4, GOLPH3L, GPANK1, GPC3, GPI, GPR173, GPR34, GPSM2, GPX8, GRAMD1A, GRB7, GSPT1, GSR, GSTM3, GSTT2B, GUCA1A, GUCY1B1, HARBI1, HARS1, HARS2, HAUS3, HAUS7, HCLS1, HDX, HERPUD1, HIGD2A, HIGD2B, HINT1, HIPK3, HMOX1, HPGD, HSD17B2, HSP90AB1, HSP90B1, HSPA4, HSPA4L, HSPA5, HSPB1, HSPB8, HSPBP1, HSPH1, HUWE1, HYLS1, IFNAR1, IFT122, IFT57, IFTAP, IGBP1, IGF2BP1, IGF2BP3, IGSF9B, IKZF3, IL12RB2, IL13, INA, INF2, INPP5J, INPPL1, INSYN1, INTS10, INTS11, INVS, IPO5, IQCJ-SCHIP1, IRAG1, IRF3, IRF6, IRF9, ISCU, ISOC1, ITFG2, ITGA7, ITGAV, ITGB8, JPT2, JSRP1, KANK4, KANSL2, KARS1, KATNB1, KAZN, KCMF1, KCNN1, KCNQ2, KCTD20, KIAA1958, KIAA2013, KIF11, KIF1A, KIF21A, KIF3C, KIF5B, KLC1, KLC2, KLHL20, KLHL41, KLK10, KMT2D, KNTC1, KRT15, KRT19, KRT2, KRT24, KRT4, KRT77, KRT8, KRT86, KTN1, LAD1, LARP1, LARP4, LARP4B, LASP1, LDAH, LDHA, LDHB, LENG1, LGALS1, LGALS9, LGALS9B, LGALS9C, LGI3, LIMA1, LIMK1, LLGL2, LNPK, LONRF1, LPCAT1, LPCAT2, LRIG3, LRIT3, LRRC45, LRRC59, LRRFIP1, LRRIQ3, LSG1, LTV1, LXN, LY6K, LYSMD2, LYSMD3, LZTS1, MADD, MAGED1, MAGED2, MAP1A, MAP1B, MAP1S, MAP3K11, MAP3K2, MAP3K4, MAP4, MAP4K2, MAP4K5, MAP6, MAPRE1, MARCHF2, MARCKS, MARS1, MCOLN1, MDN1, METAP2, MFSD2A, MIF, MIPOL1, MIS18BP1, MKLN1, MKRN3, MLLT11, MMP16, MOK, MOSPD2, MPV17L2, MRNIP, MRPL42, MRPS16, MRPS23, MSI1, MSTO1, MTDH, MTERF3, MTHFD1, MTHFS, MTPN, MTURN, MXD4, MYO10, MYO5C, MYO9B, MYT1, NAA10, NAA20, NACA, NACA2, NACAD, NAP1L2, NAPG, NARS1, NAV3, NCAPH, NCEH1, NDOR1, NDRG1, NDRG2, NDUFV1, NEFM, NES, NFKBIA, NFU1, NIBAN1, NID2, NINJ2, NKTR, NME1, NME1-NME2, NMT2, NOB1, NOS1, NQO1, NRP2, NRXN1, NSFL1C, NUBPL, NUDC, NUDCD3, NUDT19, NUP58, OAS2, OAS3, OBSCN, ODC1, OGDHL, OLA1, OS9, OSBPL10, OTUD5, OXSR1, P4HB, PABPC1, PABPC3, PABPC4, PACSIN2, PADI3, PAFAH1B2, PAGE1, PAH, PAIP1, PAK1, PALMD, PALS1, PARK7, PBDC1, PBK, PBXIP1, PCBP4, PCDH19, PCDHA12, PCLO, PCMT1, PDAP1, PDE4D, PDIA3, PDSS2, PEBP1, PEDS1, PEG10, PER3, PFDN1, PFDN2, PFKM, PFKP, PFN1, PGM2, PHACTR4, PHGDH, PHPT1, PHYHIPL, PI3, PI4K2B, PIAS1, PIGB, PIGX, PITPNA, PITPNB, PKLR, PKM, PLA2G4A, PLA2G4C, PLAA, PLAUR, PLCB2, PLCD4, PLD1, PLEC, PLIN4, PLPPR5, PNCK, PNPLA7, PPFIA1, PPFIBP1, PPM1L, PPP1R12A, PPP1R13B, PPP1R13L, PPP1R16B, PPP1R37, PPP2R5E, PPP6R3, PPTC7, PRDX6, PRIMA1, PRKCA, PRKCI, PRKD1, PRKD3, PRKG1, PRKRA, PRMT2IP, PROSER2, PRPSAP1, PRR12, PRRC2C, PRSS8, PRXL2B, PSAT1, PSMA5, PSMC1, PSMD10, PSMD5, PSMD8, PSMD9, PSMF1, PSPH, PSRC1, PSTPIP2, PTCHD4, PTDSS1, PTGES, PTGES3, PTPN1, PTPN12, PTTG1, PTTG2, PUM1, PYGL, PYM1, QPCT, RAB13, RAB27B, RAB3C, RAB43, RABGAP1, RAI2, RALGAPA2, RANBP1, RAP1GAP2, RARS1, RASD2, RASGRF2, RASSF3, RB1CC1, RBM23, RBMS1, RBP7, RC3H1, RCCD1, RCN2, REEP5, RELA, RELL1, REPS1, REST, RETREG1, RGS7, RIOK3, RNF114, RNF145, RNF19B, RNF213, RNH1, ROM1, RPAP2, RPGRIP1L, RPL10, RPL10A, RPL10L, RPL13, RPL14, RPL17, RPL17-C18orf32, RPL18, RPL19, RPL21, RPL24, RPL26, RPL26L1, RPL27A, RPL28, RPL29, RPL30, RPL34, RPL35, RPL37A, RPL38, RPL5, RPL7, RPL8, RPL9, RPLP0, RPLP1, RPS10, RPS10-NUDT3, RPS11, RPS14, RPS15, RPS16, RPS17, RPS20, RPS21, RPS23, RPS24, RPS25, RPS27, RPS27A, RPS27L, RPS29, RPS3, RPS5, RPS6, RPS6KB2, RPS7, RPS8, RPSA, RRM2, RTN1, RTN4, S100A13, S100A14, S100A2, S100A6, S100A9, SACK1H, SAMD1, SAMSN1, SAR1A, SAR1B, SARS1, SBDS, SCD, SCHIP1, SCIN, SCML2, SCNN1G, SCYL3, SDE2, SDHAF2, SDHAF3, SDK1, SDR9C7, SEC16B, SEC31A, SEC61A1, SEC61B, SEC62, SELENOM, SEMA5B, SENP2, SERBP1, SERPINB3, SERPINB7, SFRP2, SH3BGR, SH3GL1, SH3KBP1, SHC2, SHISA3, SIRAL2, SKA3, SLAIN2, SLC12A7, SLC16A1, SLC16A14, SLC26A6, SLC2A14, SLC2A3, SLC35B1, SLC39A14, SLC39A7, SLC41A3, SLC46A1, SLC46A3, SLC4A2, SLC7A5, SLC9D1, SLFNL1, SLK, SMAP1, SMG7, SMPD3, SMPX, SMYD2, SNAP23, SND1, SNRPD2, SNX11, SNX9, SOAT1, SPAG9, SPATC1L, SPATS2, SPDL1, SPRY3, SPTAN1, SPTB, SPTBN2, SPTLC1, SRBD1, SRI, SRPK2, SRRM3, ST13, STAT3, STAT6, STAU1, STC2, STEAP3, STIP1, STK17B, STOML2, STRADA, STRAP, STRN, STRN3, STRN4, STX18, SUCLG1, SUDS3, SUGT1, SULT2A1, SUPT6H, SUSD2, SV2A, SVIL, SYNC, SYNGR3, SYNPO2, TACC3, TAMM41, TCHP, TDRP, TEKTIP1, TENT2, TEX14, TEX264, TGM2, THUMPD1, TIGAR, TIGD4, TIGD7, TIMM17A, TLN1, TM4SF4, TMEM108, TMEM109, TMEM121, TMEM14A, TMEM245, TMEM266, TMEM51, TMEM97, TMIE, TMOD3, TMX1, TNFRSF11A, TNFRSF9, TNK2, TNNI3, TOM1L2, TOMM40, TPD52L1, TPD52L2, TRAPPC6B, TRAPPC8, TRIO, TRMT1, TRMT13, TSC22D2, TSG101, TSPYL5, TTBK2, TTC1, TTK, TTLL5, TUSC2, TWSG1, TXLNA, TXLNG, TXN, TXNDC9, TXNL1, UBA52, UBAC1, UBAP1, UBE2C, UBE2D1, UBE2D2, UBE2D3, UBE2D4, UBE2Z, UBQLN2, UCHL1, UCKL1, UCP3, UFL1, UNC45A, UNC79, UQCRC1, USP10, USP13, USP14, USP2, USP20, USP25, USP5, USP51, VAPA, VAPB, VARS1, VBP1, VCP, VIL1, VPS50, VRK2, VSTM5, VWDE, WASL, WDFY3, WDR1, WDR12, WDR31, WDR6, WDR77, WDR89, WNK1, WNT11, WNT8A, WWC3, WWP1, XRN1, YBX1, YBX3, YWHAE, ZC3H15, ZC3HAV1, ZC3HAV1L, ZFYVE1, ZKSCAN7, ZMPSTE24, ZMYND15, ZNF14, ZNF18, ZNF2, ZNF23, ZNF276, ZNF416, ZNF501, ZNF503, ZNF598, ZNF660, ZNF684, ZNF804A, ZSCAN12, ZSCAN21, ZSCAN22

Column: pcbi.1007348.s008.xlsx-All_Cluster_Identities-E1
Caption: terms. Full lists of the proteins in each cluster are available as part of **S1 Data**  Full lists of the proteins in each cluster.(XLSX)  Click here for additional data file
Genes (126): ADA, ADAMTSL4, ADSL, AHNAK2, AHSA1, ALDOA, ANXA4, ATF6, B2M, BIN1, BRPF1, C1orf198, C3orf18, CALU, CANX, CAPN1, CARS1, CCT2, CCT5, CCT7, CD2AP, CKB, CLCC1, CNOT3, COL1A1, CTTNBP2NL, CYB5B, CYB5R3, CYTIP, DDAH1, DDX24, DDX3X, DDX3Y, DNAJA1, DNAJC1, DPYSL2, DRAP1, EIF4G2, FAAH, FARSA, FASN, FLNC, FNDC3A, FXYD5, G3BP1, G6PD, GPANK1, GPSM2, GRAMD1A, HMOX1, HSPB8, IGF2BP3, INF2, IQCJ-SCHIP1, IRAG1, IRF3, IRF9, KRT2, LDAH, LDHB, LGALS1, LPCAT2, LRIG3, LRRFIP1, MARCHF2, MARS1, MOSPD2, MTDH, MTHFD1, NCAPH, NME1-NME2, NQO1, OXSR1, P4HB, PBK, PCMT1, PDIA3, PFKM, PI4K2B, PNCK, PNPLA7, PPFIA1, PPFIBP1, PPP2R5E, PSMD10, PTPN1, PTPN12, RNF213, RPL10, RPL10L, RPL14, RPL30, RPL35, RPL9, RPLP0, RPLP1, RPS20, RPS21, RPS29, SAR1A, SAR1B, SCHIP1, SEC62, SH3KBP1, SLC39A14, SND1, STX18, TEX264, TMOD3, TSC22D2, TSG101, TXLNG, UBE2D1, UBE2D2, UBE2D3, UBE2D4, UCKL1, UQCRC1, USP10, USP14, USP51, VAPA, VAPB, YWHAE, ZFYVE1, ZSCAN22

Column: pcbi.1007348.s008.xlsx-All_Cluster_Identities-E2
Caption: terms. Full lists of the proteins in each cluster are available as part of **S1 Data**  Full lists of the proteins in each cluster.(XLSX)  Click here for additional data file
Genes (43): AHR, ALOX12, ANKRD24, ARL6IP1, ATP2A1, BCAP31, CCDC47, CLGN, CSGALNACT2, CYTL1, DIRAS3, EI24, ELOVL5, FAM13A, FLAD1, GANAB, GBP5, GDAP2, HSP90B1, ITFG2, KCTD20, KLHL20, KTN1, LPCAT1, LRRC59, MOK, OS9, PTGES, RCN2, RTN1, RTN4, SCD, SEC61A1, SERPINB7, SLC16A14, SLC35B1, SLC39A7, SOAT1, SPTLC1, STC2, UFL1, VRK2, ZSCAN21

Column: pcbi.1007348.s008.xlsx-All_Cluster_Identities-E3
Caption: terms. Full lists of the proteins in each cluster are available as part of **S1 Data**  Full lists of the proteins in each cluster.(XLSX)  Click here for additional data file
Genes (57): ABCE1, ABCF2, AHNAK, ATXN2L, BTF3, CAMKK1, CCN4, CRELD1, CRYZ, DARS1, EEF1AKMT1, EEF2, EIF2AK2, EIF3G, EIF3H, EIF3J, EIF4B, EIF4G1, G3BP2, GCN1, GPX8, GSTM3, INVS, LARP4, LGI3, METAP2, NAA10, PABPC1, PABPC3, PABPC4, PDSS2, PKM, RPL13, RPL17, RPL17-C18orf32, RPL24, RPL26, RPL26L1, RPL29, RPL34, RPL7, RPL8, RPS10, RPS11, RPS15, RPS16, RPS23, RPS25, RPS8, SARS1, SERBP1, SLC12A7, SLC9D1, SPRY3, SVIL, TRAPPC6B, YBX1

Column: pcbi.1007348.s008.xlsx-All_Cluster_Identities-F
Caption: terms. Full lists of the proteins in each cluster are available as part of **S1 Data**  Full lists of the proteins in each cluster.(XLSX)  Click here for additional data file
Genes (128): ABCC3, ADD1, ADD3, ADGRL2, AFDN, ALPG, ALPI, ALPP, ANK3, ANKRA2, ATP2B3, ATP6V1H, BACE1, BASP1, C12orf76, C1QBP, CALD1, CAV2, CAV3, CAVIN1, CAVIN2, CCDC15, CCDC81, CD38, CD99L2, CDH4, CLDN3, CLK4, CLMB, CMKLR2, CNKSR2, CNNM4, CRTAP, CSGALNACT1, CTNNA1, CTNNB1, CTNND1, CX3CL1, CYP20A1, DCHS2, DGKG, DYSF, EGFR, ENAH, EPB41L1, EPB41L2, EPB41L3, ERBB3, ERBIN, EZR, FAM167B, FCAR, FGR, FHL2, FLT1, FNDC7, GBP4, GNB1, GNB2, GNB3, GNB4, GPRIN1, GRAMD1C, GSN, IQGAP1, ITIH1, JMJD4, KIF19, LAIR1, LHFPL2, LIMCH1, LPP, LRRFIP2, MACF1, MBP, METTL25, MISP, MSN, MTM1, MYB, MYH10, MYH9, MYL4, MYO1B, NHERF2, NMB, NPFFR2, NUS1, P2RX4, PALLD, PCBD2, PDLIM7, PKP2, PLAAT1, PLAT, PLSCR1, PPP1R18, PXN, RDX, SCNN1D, SEPTIN1, SEPTIN9, SIKE1, SLC10A5, SLC12A2, SLC16A3, SLC1A5, SLC2A1, SPINT1, SSTR5, STARD4, TASP1, TJP1, TMEM147, TMEM229A, TMEM50A, TNS3, TSLIG1, UBE2S, UBTD1, WDR93, XKR6, YES1, YIPF4, ZFP90, ZNF185, ZNF839, ZYX

Column: pcbi.1007348.s008.xlsx-All_Cluster_Identities-G
Caption: terms. Full lists of the proteins in each cluster are available as part of **S1 Data**  Full lists of the proteins in each cluster.(XLSX)  Click here for additional data file
Genes (861): AADAT, AAK1, ABCA7, ABCB6, ABHD13, ABR, ABTB1, ACKR3, ACO1, ACOT7, ACOT9, ACSBG2, ACTL8, ACTR2, ACTR6, ADAMTS10, ADCY9, ADSS2, AFAP1L2, AFG1L, AFG2A, AFTPH, AGBL5, AGRN, AHCYL1, AIP, AJM1, AKR1A1, AKR7A2, ALOX15B, ALOXE3, ALPL, AMACR, AMDHD2, AMPD2, AMPH, ANAPC1, ANAPC16, ANKIB1, ANKMY2, ANKRD34A, ANXA9, AP1S1, AP1S2, APBA3, APBB1, APEH, APMAP, AQP1, AQP5, ARAP1, ARAP2, ARF1, ARHGAP19, ARHGAP26, ARHGAP33, ARHGAP40, ARHGDIB, ARHGEF12, ARHGEF18, ARHGEF3, ARHGEF5, ARL4C, ARL6, ARMC6, ARMH1, ARPC5, ASAP2, ASCC3, ASL, ATG13, ATG7, ATIC, ATP10D, ATP23, ATP2B4, ATP6V0A2, ATXN10, ATXN7L1, AVEN, B3GALNT1, BABAM2, BAIAP2, BAIAP2L1, BBS4, BCAP29, BCAS4, BCDIN3D, BFSP1, BFSP2, BICD2, BIRC2, BNIPL, BORCS5, BTBD3, BTN2A1, C17orf58, C1orf54, C6orf132, C6orf62, C8orf48, CACNA1E, CALCOCO1, CALCRL, CAMSAP1, CAMTA1, CAP1, CAPN2, CAPZA2, CARD6, CASP1, CASP14, CBFB, CBL, CBLB, CBY2, CCBE1, CCDC121, CCDC198, CCDC24, CCDC6, CCDC69, CCDC8, CCN3, CCNB1, CCT4, CCT6A, CCT6B, CCT8, CD164L2, CD44, CDC37L1, CDC42BPA, CDC42EP4, CDK5RAP3, CDKN3, CDRT4, CEP128, CEP15, CEP170, CEP170B, CEP295, CEP55, CEP89, CFAP107, CFAP299, CFAP57, CHD9, CHKB, CHORDC1, CHST10, CIAO3, CIP2A, CLCN5, CLEC2A, CLIC1, CLTA, CLUL1, CNGB1, CNKSR1, CNKSR3, CNNM1, CNRIP1, CNTN5, COG4, COL4A6, COL6A1, COMMD8, COMTD1, COPB1, COPB2, CORO2A, CORO2B, COX10, CPA4, CPNE5, CPTP, CRADD, CRYM, CSNK1G1, CSPG4, CTBS, CTSF, CTSV, CTTNBP2, CTU2, CUEDC1, CXCL16, CYBC1, CYP3A4, CYP3A43, CYP3A5, CYP3A7, CYP3A7-CYP3A51P, CYTH2, DAAM1, DAGLB, DCAF16, DCBLD2, DCTN1, DCTN3, DCTN6, DCUN1D2, DDAH2, DDHD2, DDIT4, DDIT4L, DDX60L, DENND6B, DENR, DESI1, DGLUCY, DHRS11, DHX30, DHX57, DIP2B, DIS3L, DISC1, DMWD, DNAAF2, DNAJB9, DNAJC11, DNAJC16, DNAJC24, DNAJC27, DNAJC3, DNM1L, DOCK3, DOCK5, DOHH, DOK1, DOK6, DPP9, DRC12, DRC5, DRC9, DUS1L, DYNC2I2, EDN2, EDNRB, EEIG1, EHD2, EHD3, EHD4, EIF2A, EIF2B1, EIF2B2, EIF2B5, EIF2D, EIF2S1, EIF3M, EIF4E, EIF5, ELOVL3, ELP1, ELP2, EMC3, ENGASE, ENKD1, EPB41L5, EPHX4, EPS15, EPS8L1, EPS8L2, ERBB2, ERC1, ERFE, ERRFI1, EVA1B, EXOC8, FAIM, FAM120A, FAM151B, FAM174A, FAM185A, FAM47E, FAM47E-STBD1, FAM53B, FARS2, FBN1, FBN2, FCHSD2, FCRLB, FGD3, FGFR2, FHIT, FHOD1, FILIP1, FLACC1, FLCN, FLNB, FMR1, FNTB, FRYL, FSTL1, FUT8, FXN, FZD1, FZD6, GAGE1, GAGE10, GAGE12B, GAGE12C, GAGE12D, GAGE12E, GAGE12F, GAGE12G, GAGE12H, GAGE12J, GAGE13, GAGE2A, GALNT10, GANC, GAREM2, GARIN1B, GARS1, GAS2L1, GAS7, GCA, GCNT3, GDAP1, GDAP1L1, GFER, GFRA3, GFUS, GGNBP2, GHR, GID4, GLOD4, GLT1D1, GLUL, GNE, GPAT3, GPR142, GPR156, GPRASP2, GPRASP3, GRIP2, GSK3A, GSTK1, GSTP1, GTPBP1, HAPLN3, HAUS1, HAUS6, HBS1L, HECW2, HENMT1, HERC6, HGF, HIP1R, HLCS, HMCN2, HOMER1, HOMER3, HOOK2, HOOK3, HPCAL4, HPF1, HRH1, HRNR, HROB, HS3ST3B1, HSD17B1, HSH2D, HSP90AA1, HTR7, HYCC1, HYI, IFI27L2, IFI35, IFT22, IFT52, IFT56, IGF2BP2, IKBKE, IL15RA, IL1RAP, IL21R, IMPDH1, IMPDH2, INTU, IPO4, IQCH, IQUB, ITGA3, ITGA9, ITGB1, ITGB5, ITGB7, ITSN1, ITSN2, KCNC2, KCNE5, KCNG1, KCNK6, KCTD21, KDELR1, KIAA0232, KIAA0753, KIF14, KLHL13, KLHL14, KLHL9, KNSTRN, KPTN, KRABD5, KRT23, KRT75, KYAT1, KYAT3, KYNU, LACTB, LACTB2, LAMA3, LAMB4, LANCL1, LAP3, LAPTM5, LARP1B, LCLAT1, LGALS3, LIF, LIMS1, LIMS3, LIN54, LMCD1, LMOD1, LNX2, LOX, LPIN2, LPIN3, LRCH1, LRRC73, LRRC8C, LSM12, LTB4R2, LTN1, LUZP1, LYPLAL1, LYRM2, LYSMD4, LZTS2, MAGEA1, MAP2K1, MAP3K1, MAP3K5, MAP3K8, MAP7D1, MAP7D3, MAPK6, MARCHF10, MARCHF7, MARCKSL1, MARK4, MAS1L, MCF2L2, MCRIP1, MDGA1, MEAK7, MET, METAP1, METAP1D, METTL4, METTL6, MFAP4, MIB1, MICAL2, MICALL1, MIER2, MIMS2, MINDY4, MIS18A, MMP15, MMP19, MMUT, MON1A, MON1B, MPRIP, MRI1, MRPL38, MRPL44, MRPS35, MSI2, MTERF4, MTR, MVD, MYD88, MYO15B, MYO5B, NAA60, NAALADL1, NAPEPLD, NAV1, NCBP1, NCK1, NCS1, NDST2, NDUFAF1, NEDD4L, NEURL1B, NF2, NFKB2, NHERF1, NIBAN2, NIT2, NLGN1, NLRP14, NOTCH3, NPY1R, NQO2, NRBP1, NRBP2, NSF, NT5DC3, NT5E, NTPCR, NUBP1, NUDT16L1, NUDT17, OPA3, OSBPL2, OSBPL3, OSBPL9, OSTM1, OTOGL, OTUD3, OTUD4, OTX1, P2RX5, P2RY2, P3H3, PACS1, PACSIN3, PADI1, PAIP2B, PAPPA, PAPPA2, PAQR7, PAQR8, PAWR, PCDH18, PCDHB16, PCDHB4, PCNX3, PDCD7, PDCL, PDCL3, PDE2A, PDGFC, PDPR, PDZD2, PER1, PEX5, PGGHG, PGRMC2, PHLDB2, PIGN, PIGV, PIGW, PIH1D1, PIK3CD, PIP4K2A, PIP5K1A, PIRT, PISD, PITPNM3, PKD2L2, PLCB1, PLCD3, PLCG1, PLEKHA4, PLEKHM3, PLPBP, PLPP1, PLS3, PPP1R12B, PPP1R16A, PPP2R1A, PPP2R5A, PPP3CC, PPP4R4, PPP5C, PPP6R1, PPP6R2, PRDX4, PREP, PRKAB1, PRKACA, PRKACB, PRKACG, PRKCH, PRNP, PRPS1, PRR15L, PRRC2A, PRTG, PRUNE1, PSMA4, PSMB10, PSMB9, PSMC5, PSMD12, PTGES2, PTK2B, PTPN13, PXK, PYGB, QTMAN, RAB1A, RAB23, RAB32, RAB3GAP2, RAB3IP, RABEP1, RABEP2, RABL6, RALBP1, RAP1GAP, RAPSN, RASAL1, RASAL2, RASSF8, RBKS, RBP5, RDH13, REXO2, RFLNB, RFPL4A, RFPL4AL1, RGL1, RGP1, RIC8A, RIIAD1, RIN2, RIPK1, RMDN2, RNASEL, RNF125, RNF207, RNF214, RNF216, RPAP3, RPL36, RPN1, RRM1, RSPH3, RUSC1, S100A16, SAC3D1, SAMD12, SAPCD2, SAV1, SCRN1, SDC2, SDS, SELENON, SEMA3C, SEMA6D, SERINC1, SERP1, SH2D5, SH3GLB1, SHB, SHC1, SIGLEC10, SIPA1L1, SLC12A4, SLC17A5, SLC18B1, SLC1A6, SLC22A23, SLC25A10, SLC25A27, SLC25A36, SLC27A1, SLC35F5, SLC35G2, SLC36A4, SLC43A1, SLC45A3, SLC45A4, SLC4A7, SLC5A3, SLC5A9, SLC9A3, SLC9A5, SMPD2, SMU1, SNAP47, SNX16, SNX18, SNX22, SOCS2, SORBS1, SORD, SORT1, SOWAHC, SPAG1, SPAG16, SPART, SPATA2L, SPATA7, SPC25, SPECC1L, SPG11, SPG21, SPHK1, SPMAP1, SPRYD3, SRD5A3, SRP68, SSH3, STAB1, STAB2, STAMBPL1, STAT2, STIL, STIMATE, STIMATE-MUSTN1, STK24, STK36, STMN1, STRIP1, STX16, STX19, STXBP2, STXBP4, STXBP5, SYCE1, SYNGR1, SYNRG, SYT2, TACC2, TAGLN, TAL2, TARS1, TBC1D30, TBC1D4, TBC1D8B, TBC1D9, TBCB, TBCC, TCAF2, TDO2, TDRKH, TEDC1, TEK, TES, TEX9, TGFB1, TGFBR2, THRA, THUMPD3, TLN2, TLR4, TM7SF3, TMC3, TMC7, TMEM134, TMEM161A, TMEM17, TMEM187, TMEM218, TMEM258, TMEM268, TMEM45A, TMTC2, TMUB2, TOLLIP, TOM1, TOMM34, TP53BP2, TPD52, TPRN, TRAIP, TRDN, TRIB1, TRIM16, TRIM46, TRIM5, TRIML2, TRIP6, TSC2, TSGA10, TSPYL6, TTC17, TTC19, TTC23, TTC38, TUBGCP5, TUT7, TVP23B, TVP23C, TVP23C-CDRT4, TWF1, TXNDC11, TXNDC5, TYW3, UAP1, UAP1L1, UBA3, UBE2F, UBE2K, UBXN4, ULBP1, ULBP2, ULK1, UMPS, UQCC6, URGCP, USP16, USP18, USP32, VAC14, VASH2, VCPIP1, VMA22, VPS11, VPS37A, VPS8, VPS9D1, VSIG10, VSIG4, WASF2, WDR53, WDR62, WIPF1, WNT2, XIRP1, YKT6, YTHDF2, YWHAQ, ZDHHC21, ZDHHC22, ZDHHC5, ZER1, ZFP30, ZFYVE16, ZFYVE28, ZMYND10, ZNF20, ZNF263, ZNF573, ZNF582, ZNF622, ZNF70, ZNF706, ZNF721, ZNF774, ZNF783, ZNFX1, ZNG1A, ZNG1B, ZNG1C, ZNG1E, ZNG1F, ZNRD2, ZSWIM1, ZSWIM8, ZW10

Column: pcbi.1007348.s008.xlsx-All_Cluster_Identities-H
Caption: terms. Full lists of the proteins in each cluster are available as part of **S1 Data**  Full lists of the proteins in each cluster.(XLSX)  Click here for additional data file
Genes (169): AAMP, AIDA, ANKRD10, ANKRD54, ARC, ARHGEF28, ARL13B, ASRGL1, ATG4A, BRINP1, C21orf91, CA11, CAPSL, CCDC40, CCDC57, CD81, CDC42, CDC42EP2, CDK16, CEP120, CEP131, CFAP54, CHFR, CISH, CNFN, COPS2, COQ2, CRACDL, CREG1, CRY1, CRYBG1, DENND5B, DEPDC4, DET1, DIAPH3, DNAH2, DOK4, DTNBP1, DZIP1L, EMC1, EML4, ENTPD1, ERP29, ESAM, EXOC1, F11R, FBXL20, FBXO30, FEZ1, FSIP2, FTH1, GLIPR2, GYS1, HAS3, HMMR, HOXC8, HS3ST3A1, IFT20, INPP5B, IQCB1, IRAK4, KCNE4, KCNH5, KIAA1671, KICS2, KIF18A, KIF1B, KIF26B, KIF2B, KLHL4, LARP6, LDLRAP1, LRRC34, LRRC51, MAGEE1, MAP2K5, MAP7, MAPDA, MEGF6, MRRF, MYL10, MYL2, NAA15, NAP1L1, NEK3, NKIRAS1, NUDT14, NUDT6, NUTF2, OFD1, OTUD7B, PGAP2, PIK3R4, PLCD1, RABIF, RAPGEFL1, RASEF, RHBDD3, RNASE12, RNF215, ROR1, RPL6, RPUSD2, SEPTIN12, SH2D3A, SKA1, SLC16A4, SLC24A1, SLC26A1, SLC29A4, SLC37A3, SLC38A3, SLC38A6, SLITRK4, SLN, SNX10, SPTLC3, SRPX2, STARD9, STK32B, SYNJ2, SYTL5, TBCA, TCTN3, TEKT2, TIMM17B, TIPARP, TMEFF2, TMEM116, TMEM138, TMEM200C, TMT1B, TMX2, TNFSF10, TNKS2, TNNT2, TRMT112, TSPAN12, TSPAN33, TTLL6, TTLL9, TUBA1A, TUBA1B, TUBA1C, TUBA3C, TUBA3D, TUBA3E, TUBA4A, TUBA8, TUBB, TUBB2A, TUBB4A, TUBB4B, USP44, VPS13C, VPS45, WBP1L, WDR11, WWC2, XPO4, ZC4H2, ZDHHC16, ZDHHC18, ZNF165, ZNF302, ZNF347, ZNF415, ZNF654, ZNF835

Column: pcbi.1007348.s008.xlsx-All_Cluster_Identities-I
Caption: terms. Full lists of the proteins in each cluster are available as part of **S1 Data**  Full lists of the proteins in each cluster.(XLSX)  Click here for additional data file
Genes (485): ABCC1, ABCG8, ABHD2, ACAA1, ADAM9, ADAP1, ADGRE5, ADGRG2, AFAP1, AGBL3, AGFG1, AK5, AKAP13, ALDH18A1, ALDH9A1, ALG5, AMOTL1, ANXA3, AOC3, APBB3, APP, ARFGAP2, ARFGAP3, ARHGAP1, ARHGEF11, ARHGEF17, ARHGEF6, ARL6IP5, ARPC1A, ARPC1B, ARPC2, ARSA, ARSF, ASB7, ASCC2, ASMTL, ASPA, ATP6V0A4, ATP7A, ATRN, B3GNT2, B4GALT3, BAAT, BCAR3, BIRC3, BMPR1A, BRMS1, BST2, BTK, BTN3A1, BUB1B, C17orf75, C1GALT1, C1GALT1C1, C1QA, C1QC, C1R, C1orf159, C9orf43, CA4, CALCOCO2, CALHM2, CALM1, CCDC90B, CCNB2, CD207, CD276, CD46, CDH3, CDK3, CDS2, CELSR2, CEP97, CHP1, CHST15, CISD2, CLEC4E, CLIC4, CLPTM1L, CNIH1, CNNM3, CNTF, CNTRL, CNTROB, COA1, COL6A2, COMT, COX19, CPQ, CPT1A, CRB3, CROT, CSF1R, CTIF, CTSS, CUL5, CYB5R1, CYP26B1, CYREN, DENND1A, DENND4C, DERL1, DHRS13, DHRSX, DIPK1A, DKK3, DLEC1, DLG4, DMPK, DNAJB11, DNAJB12, DNAJC5, DPYSL3, DRG2, DUSP8, DYNC2I1, DYRK1A, EBP, EFCAB14, EIF1AX, EIF1AY, EIF2AK4, EIF4E2, ELP5, ENOX2, ENTPD4, EPSTI1, ERLIN1, ERLIN2, ESYT2, EVA1A, FAM110B, FAM199X, FARP1, FCMR, FDFT1, FER, FHL1, FJX1, FMNL1, FMNL3, FRMD5, FTSJ1, FUT2, FXR2, G2E3, GAL3ST1, GALNT8, GALT, GCK, GIGYF1, GIMAP7, GIT1, GNPDA1, GNPDA2, GPR158, GRAMD2B, GRHPR, GSDME, GYPC, H6PD, HDAC7, HDLBP, HFE, HGS, HIP1, HPRT1, HSD17B11, IER3IP1, IFITM1, IFNLR1, IFT43, IFT81, IGF2R, IGSF10, IKBKB, IKBKG, IL10RB, IL23A, IL7R, IPPK, IQSEC2, ITGB2, IVNS1ABP, JAG1, JMJD7, JMJD7-PLA2G4B, JTB, KCNK1, KCTD3, KHK, KIAA1549, KLHDC8B, KLHL28, KRT18, LAMA4, LAMC1, LAMTOR5, LAX1, LGMN, LMAN1, LMBR1, LRBA, LRCH3, LRIG1, LRP12, LRPAP1, LRRC37B, LRSAM1, LSMEM1, LTBP1, LYN, MACO1, MANEA, MANF, MANSC1, MAP2, MAP3K19, MAP3K20, MAP3K21, MAPRE3, MARF1, MASP1, MBIP, MBNL3, MBOAT2, MCL1, MCTS1, MCU, MEST, METTL27, MFGE8, MMP1, MMP9, MPDU1, MRM3, MTFR1, MTX1, MYO19, MYO5A, MYOF, NBPF1, NBPF10, NBPF11, NBPF12, NBPF14, NBPF15, NBPF19, NBPF20, NBPF26, NBPF9, NCF2, NCLN, NECAB2, NECTIN3, NEGR1, NIM1K, NINL, NMT1, NPRL3, NT5C, NTRK2, NUDT1, NXN, OAS1, OAZ1, OCLN, OCRL, OPTN, OSBP2, OSBPL8, OTC, OXSM, P4HTM, PANX1, PARD6B, PARL, PARP14, PARP4, PARVA, PASK, PCNX2, PCNX4, PDCD1LG2, PDCD6IP, PDE5A, PDGFD, PDLIM2, PDLIM4, PGAP3, PGS1, PHKA1, PI15, PIK3CA, PIK3R1, PIM1, PIR, PLA2G6, PLB1, PLCE1, PLPP6, PNMA1, PNP, PNPLA8, PODXL, POPDC3, PPM1B, PPM1D, PRKCD, PRKCZ, PRSS21, PRX, PSMA3, PTAR1, PTPRF, PTPRN2, PTPRZ1, PTS, RABGEF1, RALGAPA1, RAP1GDS1, RAPH1, RBMS3, RET, RFFL, RGS2, RGS5, RHOT2, RIMBP3, RIMBP3B, RIMBP3C, RIOK2, RIPK2, RIPOR1, RNF14, RNF149, RNF180, RNF182, RPL23, RPL3, RPS6KA1, RRAGA, RRAGB, RTN3, RUFY3, SACK1G, SAMD9L, SAYSD1, SCAMP2, SCP2, SCYL1, SDC1, SDC4, SDHB, SDSL, SEC23B, SELENOS, SEMA4D, SEPTIN11, SEPTIN6, SEPTIN8, SERPINB6, SERPINI1, SFN, SFT2D1, SGPL1, SH2D4A, SH3BP1, SHMT2, SIGLEC8, SIRT5, SLC16A13, SLC19A2, SLC27A4, SLC30A2, SLC30A7, SLC35F3, SLC39A1, SLC68A1, SLC6A3, SLC71A2, SLCO1B3, SLMAP, SMYD5, SNN, SNX14, SOCS7, SORCS1, SPINT2, SPPL3, SPTBN1, SQLE, SRPRB, SRRD, SSR1, SSR3, SSRP1, SSTR2, STAT1, STBD1, STIM1, STOM, STON2, STX17, STX4, STX7, STX8, SWT1, SYNGR2, TAGLN2, TBC1D15, TBC1D22A, TCN2, TCP11L1, TCTA, TEFM, THADA, THSD1, TMED2, TMEM120B, TMEM125, TMEM132C, TMEM176A, TMEM192, TMEM214, TMEM230, TMEM248, TMEM53, TMIGD1, TNFRSF12A, TNFRSF14, TPH1, TPM1, TPM3, TRAF2, TRAF5, TRAPPC14, TRIM4, TRIM59, TRPC1, TSC22D3, TSC22D4, TSPAN3, TSPAN6, TTC28, TTLL12, TUB, TXNRD2, TYK2, UBA5, UBAC2, UBAP2, UBE2I, UBE2L6, UGGT1, UNC45B, UNC5CL, UPRT, USP31, USP40, VAV1, VGLL3, VPS53, WARS1, WASHC1, WSB1, XK, YARS1, YIF1A, YIPF6, YWHAB, ZC3H7B, ZDHHC13, ZDHHC20, ZFAND1, ZFP36, ZNF10, ZNF175, ZNF234, ZNF37A, ZNF408, ZNF44, ZNF550, ZNF599, ZNF764

Column: pcbi.1007348.s008.xlsx-All_Cluster_Identities-J
Caption: terms. Full lists of the proteins in each cluster are available as part of **S1 Data**  Full lists of the proteins in each cluster.(XLSX)  Click here for additional data file
Genes (621): AASS, ABCB7, ABHD11, ABHD5, ABLIM1, ACAA2, ACAD9, ACADM, ACADS, ACADSB, ACAT1, ACBD3, ACBD5, ACCS, ACO2, ACOT1, ACOT2, ACOT8, ACSL4, ACSL5, ACSS3, ADCY6, ADGRF4, ADNP2, AFG3L2, AFMID, AIF1, AIFM3, AIM2, AIMP2, AK4, AKAP1, ALB, ALDH16A1, ALDH1L2, ALDH5A1, ALDH6A1, ANKRD44, AP1AR, AP1G1, APBB2, APCDD1L, APOH, APOO, APOOL, AREG, ARFGAP1, ARHGAP11A, ARMC1, ARMC10, ARMCX2, AS3MT, ASB13, ASH1L, ASTE1, ATAD3A, ATAD3B, ATP5F1A, ATP5F1B, ATP5IF1, ATP5ME, ATP5MF, ATP5MG, ATP5MGL, ATP5MJ, ATP5MK, ATP5PB, ATP5PD, ATP5PF, ATP6V1B2, ATP6V1C2, B3GNT4, B4GALT1, BAD, BAZ1A, BCL2L13, BDH1, BEX3, BLOC1S4, BMP6, BRD10, C14orf119, C5orf63, CARD19, CCDC170, CCDC186, CCDC191, CCDC51, CCM2, CDC50A, CDR2L, CES2, CHCHD10, CHCHD3, CHCHD5, CHCHD6, CHRDL2, CIAPIN1, CIBAR1, CLPP, CLPX, CMC2, COA3, COA6, COG7, COL5A1, COMMD7, COX14, COX17, COX20, COX4I1, COX5B, COX6B1, CPVL, CREBZF, CS, CYC1, CYP27A1, CYP2U1, DCAF5, DDT, DDX49, DEPDC5, DEPP1, DEPTOR, DHFR, DHFR2, DHODH, DHRS3, DIABLO, DIAPH2, DLAT, DLD, DNLZ, DOLPP1, DPY19L2, DPYSL4, DTYMK, DYNC2H1, EARS2, ECH1, ECHDC2, ECHS1, EEF1G, EIF4EBP2, EMC8, EPS8, ERAL1, ESD, ETFA, ETFB, EVC2, EXD2, EXOSC8, F5, FAH, FAHD1, FAIM2, FAM171B, FAM174B, FAM181B, FAM20B, FAM234B, FAR2, FASTKD2, FASTKD4, FAU, FBXL12, FDX1, FDXR, FGFR1OP2, FH, FIRRM, FIS1, FKBP7, FKBP8, FLOT1, FOXRED1, FRMD6, FSTL4, GALNS, GALNT18, GALNT2, GALNT5, GALNT6, GCC1, GCDH, GCNT2, GFM1, GLCE, GLDC, GLG1, GLOD5, GLRX5, GLT8D1, GLUD1, GLUD2, GLYATL1, GLYATL1B, GNG2, GNPTG, GOLGA2, GOLGA3, GOLGA5, GOLGB1, GOLIM4, GOLM1, GOLM2, GOPC, GPR87, GPRC5A, GPT2, GRB10, GRM1, GRPEL1, GRPEL2, GRSF1, GSE1, GTPBP8, GUF1, HADH, HADHB, HCCS, HCFC1, HDHD5, HEYL, HHEX, HIBCH, HIGD1A, HINT2, HK1, HKDC1, HSD17B13, HSDL2, HSPA9, HTATIP2, IARS2, ICA1L, ICAM3, IDH2, IDH3A, IDH3B, IFI6, IGF2, IL18R1, IMMP2L, IMPA1, ITFG1, ITPK1, JARID2, KBTBD11, KCNF1, KCTD18, KGD4, KIF16B, KLC4, KLHDC1, KLHL29, LAMB3, LAMTOR1, LARP7, LCK, LETM1, LITAF, LMTK1, LONP1, LRP4, LRPPRC, LRRC46, LRRC57, LRRK1, MAB21L4, MAD2L2, MALSU1, MAN1A1, MANBAL, MAOA, MARCHF1, MARS2, MATN3, MAVS, MBOAT1, MCCC1, MCOLN2, MDH2, ME2, MECR, MESD, MFF, MFSD12, MGME1, MGST1, MIA3, MICOS10, MICOS13, MIGA1, MINAR1, MIX23, MMAB, MOB3A, MOB3B, MOB3C, MORN1, MPST, MRM1, MRPL10, MRPL12, MRPL2, MRPL21, MRPL23, MRPL28, MRPL40, MRPL41, MRPL45, MRPL46, MRPL47, MRPL52, MRPL54, MRPL57, MRPL9, MRPS14, MRPS18B, MRPS2, MRPS22, MRPS28, MRPS31, MRPS7, MRPS9, MTG1, MTIF2, MTPAP, MTRFR, MTX2, MXRA5, MYL6B, MYOM2, MYORG, NBN, NDUFA12, NDUFAB1, NDUFAF2, NDUFB11, NDUFB4, NDUFB5, NDUFB6, NDUFB8, NDUFC2, NDUFC2-KCTD14, NDUFS1, NDUFS2, NDUFS3, NDUFS4, NDUFS8, NDUFV3, NEK9, NETO1, NETO2, NF1, NIPSNAP2, NLGN2, NME7, NMNAT3, NNT, NPTN, NSD3, NSDHL, NSG1, NUCB1, NYAP1, OCIAD1, OCIAD2, OGDH, OMA1, OSBP, OTULIN, OXA1L, OXCT1, P4HA1, P4HA2, PAFAH1B3, PAGE5, PAK2, PARP15, PAX9, PC, PCK2, PCSK5, PDE4DIP, PDE8A, PDHB, PDIA6, PDP2, PECR, PGAM5, PGAP4, PGD, PHB1, PHB2, PHYHIP, PIGQ, PILRB, PIP4K2C, PITPNM2, PITRM1, PJA2, PJVK, PLAAT2, PLAAT3, PLD5, PLEKHJ1, PLEKHO1, PLGRKT, PLIN3, PLXNC1, PNKD, PNPT1, POF1B, POFUT3, POLDIP2, POLG2, POLR1D, POLRMT, PORCN, PPA2, PPFIBP2, PPM1K, PPP1R3E, PRDX1, PREB, PRELID1, PREX1, PRICKLE2, PRIM1, PRKAR2B, PRKCSH, PRORP, PROSER3, PSAP, PSMB4, PSMG1, PSMG4, PTCD3, PTPMT1, PTPRH, PTRH2, PVRIG, QDPR, RAB1B, RAB7A, RASGEF1C, RASGRF1, RBFA, RCAN2, RCN1, RCN3, RICTOR, RIMS3, RMDN3, RNF138, RNF157, RNPEP, RPL12, RPLP2, RPN2, RPS18, RPUSD1, RRBP1, RYR2, S100A10, SACK1F, SAMM50, SARDH, SCN3B, SDC3, SDHAF4, SEC16A, SEC24B, SERPINE1, SETD3, SEZ6, SFXN1, SFXN3, SGIP1, SHLD1, SIGLEC15, SLC11A2, SLC16A12, SLC1A3, SLC25A13, SLC25A14, SLC25A24, SLC25A25, SLC25A26, SLC25A31, SLC25A34, SLC25A4, SLC25A42, SLC25A5, SLC25A6, SLC35A2, SLC39A3, SLC6A1, SLIRP, SLX4IP, SMG9, SMIM12, SNX19, SPACA9, SPMIP5, SPTLC2, SQOR, SSBP1, ST3GAL2, ST8SIA4, STK38, STK38L, STMP1, SUN3, SYNJ2BP, TACO1, TANC2, TANGO6, TAOK3, TBC1D16, TBC1D32, TCIRG1, TF, TFAP4, TFB2M, TFPI, TGOLN2, THAP2, TIMCC, TIMM10, TIMM23, TIMM29, TIMM44, TIMM50, TIMM8A, TIMM9, TIMMDC1, TJAP1, TMCC3, TMCO6, TMEM11, TMEM131, TMEM144, TMEM18, TMEM184C, TMEM223, TMEM70, TMEM71, TMEM81, TMEM87A, TMF1, TMLHE, TNRC6A, TOMM20, TOMM22, TOMM5, TOMM6, TOMM70, TOP1MT, TP53I11, TRAF3IP2, TRAF6, TRAP1, TRIM32, TRIM42, TRPT1, TSFM, TSPO, TST, TTC27, TTLL7, TUFM, TXN2, TXNDC15, TXNDC16, UBE2H, UBE3C, UBL4B, UGT8, UNG, UQCC2, UQCRC2, URM1, USP54, VARS2, VIM, VPS26C, VPS35L, VRK3, VWA5B1, VWA5B2, WARS2, WDR70, WIPF3, WWC1, YIPF2, YIPF3, YME1L1, YRDC, ZC3H12B, ZCCHC24, ZKSCAN5, ZMAT4, ZMYND19, ZNF189, ZNF200, ZNF26, ZNF287, ZNF354C, ZNF428, ZNF467, ZNF48, ZNF526, ZNF615, ZNF678, ZNF7, ZNF862
